Paper: PMC12452588
Source: Rummagene, which extracts columns of genes from supplementary tables. Genes are given as human symbols even where the study used another organism, and not in the table's order.

Column: main.nxml-Table_1-Gene
Genes (6): MELK TTK GAPDH CCNB1 BUB1B AURKA

Column: mmc1.xlsx-Table_S2-Table_S2_All_differentially_expressed_genes
Genes (870): FMNL3 PDE5A DQX1 PDXK TSGA10 DHRS9 SEMA5A NHS FOXN2 METTL9 KCNJ15 NPFF SCARB1 CST3 RSAD2 FNDC3A CSRNP3 ZNF350 TCF7L2 MOXD1 PRRC1 AKT3 ARHGEF10 SELENOI TMED4 RBBP6 PHKB TTK TAMM41 CHI3L2 KRTCAP2 AMT VASH2 GREM2 EPB41L2 ADK FADS3 ISG20 FNDC3B MET SLC18A2 UQCC1 UCN2 GNPTAB RPS6KA5 FLRT1 TFAP2A MCOLN2 RAD51AP1 CDK12 LMLN FRY ACIN1 TFAP4 PLAU TACC1 GTF2I INPP5B PLXNB1 IRF1 SVEP1 C1QTNF7 DUOXA2 GPHN MCC AGR3 FAM168B ANKZF1 SBF2 BARD1 ANK3 TTF2 COA7 TRIM23 RPS16 DPY19L2 MED23 SSPN PPIG KHDRBS1 KANSL3 FANCA FRYL CCAR1 CYP2J2 OTUD4 HACD2 BECN1 SYNE2 DMAC2L G2E3 IGFBP5 RHD ATF1 KRT16 PGGHG PRSS27 ING3 PER2 ATXN7 TCP11L2 LPGAT1 IFI44 PATL2 MDFI ZNF224 MBD4 ALYREF LEPR C12orf56 SSH1 CLMN SMC2 PTGFR HEATR1 MTG1 DEPDC7 EGFR DCAF17 THEM4 HOPX CAMSAP1 ZNF182 CCL23 CCDC126 VAPB RYBP MLLT10 U2AF1L4 FASTKD2 MORF4L2 ANKRD29 DCBLD2 HNRNPD PJVK CNR1 SRGAP1 SEC22C NR2C1 FOXM1 SHCBP1 SMCO4 ANPEP KRT73 AP1S3 BATF3 NRIP1 MST1 PHRF1 CCZ1B PLEK GALNT10 BIRC3 RHOBTB3 KCNJ13 S100A7 FAM78B KLHL5 ZC3H12D CCND1 RPGR ZNF532 C6orf62 INTS6L CREBRF MAPKBP1 ATXN7L3B SLC12A8 RASL11A TSHZ1 ZNF609 BMP2 TSEN15 PLAUR VPS13D UPP1 PARVG NCAM1 LACC1 LAMB4 ANKRD13A FBXW2 CPQ CLDN18 IL6ST IL1RN CYTH2 PDPR TP63 CXCL2 LCE3D DGUOK RAB3B MKI67 AKAP13 SLC2A12 GSN AVPR1A CLTC TTC27 ERC1 KDM4C PLCD4 IL2RB SORBS1 TCOF1 MMP9 NFIB XKR4 ZMAT1 ANAPC7 NPIPB15 GPR22 PSD3 GART TNFRSF10D MAP3K1 DBF4B NHLH1 ZBTB38 LARP4B C2orf92 LSMEM1 GDF11 ANKIB1 PCP4L1 ZNF589 DIAPH1 IFT27 TBC1D31 GEN1 CEP164 KPNA3 NDC80 ZFHX3 DENND4A RHOT2 SHROOM1 FGR ICA1 KLHL3 REC8 CDV3 MPRIP SLAIN2 KCNIP2 HCN3 PTPRB UBE2B RASSF6 SNX27 CAND1 GMFB S100A9 RGS1 MTRF1 SFT2D1 SLC38A6 SLC17A5 HERC6 FSTL1 SAR1B ZFP69 TMC8 SREK1IP1 CWC22 ZNF148 KIZ ADAMTS12 ITPRID2 BAG4 WBP4 KRT9 SLC17A7 ZMYND8 ZNF441 KLF12 DDX52 RBPMS KPNA2 BRIP1 COL4A4 LSM14B MCM9 LYRM9 REXO5 NBAS ZNF682 SLFN12 PPFIA4 PRR14L KREMEN1 ICMT OAS2 TOX2 LRP10 TAOK1 LHX4 CCL18 SLC8A1 NUF2 XAF1 PGBD4 LRPAP1 FBXO42 CLASP2 SP8 TNKS ANTXR1 PASK CREBZF H1-3 PHF10 PQBP1 OSBPL11 PTGDR EPPK1 ADAM12 ARHGEF10L OCIAD1 CLEC1A TP53 TRAPPC10 HECTD1 CSTB PXK AURKA SNX1 TBL1XR1 OTUD7B PKLR LTAP1 PCMTD2 CUEDC1 ATAD2B FZD3 SGSM3 MMP1 PADI1 SRRT SEMA6D TNC NAB1 DIS3L2 ATXN3 SETX ZNF678 PSPC1 TNFSF10 SCIN VNN1 ALMS1 ZNF551 PRKAB2 SNX10 KDM6A PDCD5 BRWD1 XRN1 ARHGEF28 CYP4F12 SLC25A35 TRPS1 ZNF585A SOX5 AP4E1 DNAI4 UTS2 USP13 GAB3 IGF1R PNP RIPOR3 IFI27 ZXDC SNX19 ARSK TTC14 CEP83 SARM1 C14orf132 FAAH2 PKN2 LPP SGCA MSANTD2 WWC1 SH3RF2 SHANK3 TMEM268 DOCK8 TPM1 CSNK1G1 MAP3K13 CIZ1 C4orf46 TASP1 COBLL1 OAS1 ODF2L TIPRL CROT AR ZEB2 ARB2A MPHOSPH6 RAB3GAP2 MAN2C1 NLK LYST GCNA CTLA4 RARB TAB3 LMO7 SREK1 PCED1A CADM3 ARHGEF12 CCL26 FAM124B EVI5 CBX5 CX3CR1 ZNRF1 C1orf21 ZNF696 KCNMA1 WDHD1 PDLIM5 APOL1 CASP4 ZNF292 NFRKB TTC8 SMAD5 SLC12A9 CCNB1 SRGAP2 COMMD2 MSL3 HDC SAMSN1 MAPT ZNF547 B4GALT1 USP10 EIF2AK4 FAM76B SUGP2 RAB5A AKR1B10 BTK CLNS1A IQGAP3 RPL37A IPO8 C9orf40 SCAMP1 EIF5B ZNF704 FSTL4 ZBTB43 DOK3 ASH1L MTG2 FCER1A ADHFE1 ANKRD12 NF1 ZNF677 ZNF165 INO80D DCAF7 ZNF326 PRDM6 NCOA2 FGFR2 CRYGS CDK9 VPS53 COL27A1 EEPD1 HM13 ABTB2 HOXD4 PDS5B SINHCAF BLTP2 MTSS1 CALHM6 FYTTD1 HAPLN3 WDR41 USP25 TBL1X SPATA6L SERPINB4 PRRC2B UNC5CL BRD10 DEPDC1B UROS ITGB8 TFDP2 NDUFB8 LARP4 MELK CFB TRAF3IP3 DNAJB4 S100A7A SNX29 LRP12 C1QTNF3 ESRRG TNNC1 MED13 ANGPTL7 L3MBTL1 WDR27 TLR5 RAB12 RABGAP1L CLCN3 CREB5 SLC25A27 IL36G HNRNPL PTPN12 PTAFR NOL12 JADE2 SCUBE3 GSDMB LYG1 COL6A6 RPH3AL HINT3 ARHGAP29 DNA2 PDGFA ADAMTS6 ARNT ELP2 ADAT2 CAB39L NCK1 TRPM6 CFI VPS50 NAV1 AGBL3 TRABD DLG5 CFAP44 LTBP1 MBTD1 CNST GPATCH2 ZKSCAN1 EP400 MATCAP1 PEG3 AK2 CD274 ZNF22 DIDO1 RSKR VPS35 FSD1L PRP4K AQP11 ZNF10 NEBL TLCD2 COL14A1 LDAF1 MYO15B EDDM13 BMPR2 ZDHHC21 SIRT7 DCUN1D1 DDX17 NCF4 PRR11 NUDT16 SNX24 DMD ARIH2 GPATCH4 TENM1 TIPE3 ITGAX CPAP SKI C6orf141 RPS24 SP3 INTS9 CENPE MSRB3 FBXL13 PPM1A LARP1B WDR59 DCT PRKD3 XRCC5 PLPP3 ZMYM5 LILRB2 SLC16A7 CARF TMEFF2 LRCH3 UPK1A NFKBIB SLC35G1 RBFOX2 FANCC MRTFB TFG NSMCE4A PRG4 EML6 MYLK4 KIF14 ATAD2 BSDC1 TET2 KLHL27 PRG2 SGCG BUB1B DOCK1 ME3 SAXO6 SPAG5 PGLS CSAD CCNL1 ACSL5 SNX13 TOR1AIP2 RASAL2 SLAMF7 ALK LMO4 PGF CFAP70 RCAN3 ZBTB37 GPR15LG ITPKB MTCL2 ARHGAP33 SEC61A2 CIRBP DYNLRB1 MAP6 ZNF117 STOX1 NBPF20 CALD1 ABCC4 ZNF692 GNRH1 NCOR2 FAABTP SLC2A13 CEP126 PER3 TRPC6 PDK1 PABIR3 ATF7 KRIT1 DCAF4 PNN ODR4 RNF207 UBN2 PDXDC1 SLF2 ZBTB20 BBX MBNL1 PACRGL SEMA6A ACAT1 ATAT1 KIFC2 CERT1 ITGA10 TFEC NDUFS1 TAF15 NFYA FAM171B TSR1 CMTM4 PPP6R3 AGFG2 ZNF496 SAR1A AKAP19 MICU3 SLC35E1 ABI3BP TIGD1 TBX2 FBXO32 CD58 PPP1R12B SEC31B MMP12 RNASEH2C EGFL6 DIP2B LAMA4 HINT1 CYP27C1 GTF2IRD2 BICD1 PABPC1L ANK2 NFE2L2 DAPK2 KAT6B EIF1 ARFIP1 TLK2 YWHAH AIRIM THAP2 TFDP1 RBM22 AFF1 SPATA6 MX1 RAP2C ITCH PRKCE ABHD3 PRRG3 SPTAN1 ALOX5 CHD6 TRDMT1 SIAH1 MAPK1 FANCM IRX5 NMT2 USP42 PALMD MUC15 DNMBP ZNF667 TTBK2 GFRA1 BIN2 MLKL ANP32E GNAL SERPINB3 DHRSX ACP5 CNOT4 BTBD19 POU2F1 HUWE1 CDT1 DPP9 CENPT DYNC1H1 LCA5 MSANTD4 BCO2 ZBTB1 WASL KMT2A CEP43 IKZF4 PTAR1 CEP55 MICAL2 SLC44A5 ADAMDEC1 CPD S100A8 CIMAP1B ENPP5 AVIL ARHGAP21 HLA-F SYCP3 KIF18B TSPAN18 CNOT9 LSAMP GBP1 RTTN KIF4A CCNL2 MYH14 SEMA3D LRRC57 ZC3H10 ABCA8 BTNL9 TP53AIP1 RPL7 NABP1 CCDC171 CENATAC RASSF4 KAT6A LRP8 PAAF1 QSER1 DYRK2 NPL HTATSF1 SOX17 RBM28 SPATA9 FBXO22 SLC38A9 CCDC191 ZBED6 PIK3CB HOXA10 UBE3D DOP1A NDRG2 PCYOX1 CTNNB1 CENPC ESPL1 KLHDC4 SLC60A1 RNF103 CARS2 TEPSIN CENPK CLHC1 WIF1 NOTCH4 SNTB2 CDCP1 ZNF700 CEPT1 PAOX ACSS1 NEK2 HTATIP2 NRXN1 CD276 DMXL2 BCOR ENPEP LTB4R TOX4 KIDINS220 TTPAL BACE1 FAM3C
